Paper: PMC8321681
Gene lists read by software from the paper's tables and supplementary files (Rummagene). Names were converted to human gene symbols, whatever the organism studied; row order is not kept.

Column: LSA-2021-01036_TableS7.docx-0-Gene
Genes (41): TSC1 PMS2 POLD1 TNFAIP3 RFWD3 SUZ12 GATA1 RUNX1 NF1 RB1 EP300 STAG1 FAT4 TRIM24 DAXX ARHGAP26 TNFRSF14 SETD2 SMARCB1 NRG1 FAT1 NCOR2 FBXO11 MUTYH CHEK2 TET1 LATS2 CLTCL1 LARP4B CHD2 BAZ1A MAX FUS ATR BAP1 PPARG FES TRAF7 FANCA FOXO1 ARID2

Column: LSA-2021-01036_TableS4.docx-0-HOST_FACTOR
Genes (60): ZHX2 KLF15 EZH2 NF1 FOXA3 HIVEP2 NR0B2 NFIL3 ATF2 SIRT3 HDAC1 KAT2B SETD1A STAT1 HNF4A CEBPA RFX1 SIRT1 POU2F1 HLF SMC6 NR5A2 SETDB1 PPARA NRF1 NR2F1 CREB1 PRMT1 NFYA FOS PRMT5 NFYB RXRA FOXA2 SP1 NR1H4 NFKB1 CRTC1 APOBEC3A ARNT JUN NFYC SMC5 TP53 PROX1 APOBEC3B YY1 ONECUT1 FOXA1 HIF1A HNF1A NR2F2 DHX9 ZEB2 KDM1A HOXA10 CREBBP STAT3 TBP DDX3X

Column: LSA-2021-01036_TableS5.docx-0-Gene
Genes (25): RRAGC WDR75 GTF3C2 USP48 SPATS2 TRPC4AP EIF3B NAA35 LPCAT1 SRSF2 POLR1A NAP1L1 ZBTB40 CAPRIN1 EIF2B5 ZNF207 CAD DDX55 RBM45 ILF2 SAE1 ABCC5 UBE2O STRN4 ME2
